Paper: PMC9506178
Source: Rummagene, which extracts columns of genes from supplementary tables. Genes are given as human symbols even where the study used another organism, and not in the table's order.

Column: plants-11-02432.nxml--Irrigation_Level
Caption: origins, characterized by stable yields, and three improved lines of bean Phaseolus vulgaris L. (**Table 5**)  Genotype numeration and sources of bean landraces and improved lines evaluatedG1G2G3G4G5G6G7G8G9G10
Genes (5): CLIC1, GPANK1, BAG6, C6orf47, MSH5

Column: plants-11-02432.nxml--Genotype_No
Genes (6): CLIC1, PRB3, BAG6, C6orf47, MSH5, GPANK1
